Paper: PMC3477065
Source: Rummagene, which extracts columns of genes from supplementary tables. Genes are given as human symbols even where the study used another organism, and not in the table's order.

Column: 1479-5876-10-121-S1.xlsx-OvVperiPvallt0_01FoldChangeGT1-Gene_Symbol
Caption: Data from the Affymetrix Human Gene **1**  Additional file 1Table 1. Gene expression differences between primary and metastatic lesions ( 1.5 fold change and paired T-test p-value of less than 0.01)  Click here for file
Genes (222): AADAC, ABCB1, ABCD2, ACSF2, ADAM19, ALDH1A3, ANKEF1, AOAH, APOBEC3G, APOE, APOLD1, AQP1, ARHGAP15, ARHGAP30, ARHGAP32, AXL, B4GALNT3, BMPR1B, BNIP3, BPNT1, BTG2, BTK, BTLA, C1QC, C1R, C1orf162, CA8, CAV1, CCL19, CCL28, CCR2, CCR4, CCR7, CD2, CD27, CD38, CD3D, CD3G, CD4, CD48, CD5, CD52, CD74, CD8A, CD96, CDH3, CELF2, CLIC2, CORO1A, CRTAM, CSF2RA, CTLA4, CXCL13, CXCL9, CXCR6, DDIT3, DERL3, DNAH14, DOCK10, DOCK11, DOCK2, DUSP1, ELL2, EMCN, ENAH, ENTPD1, ERO1A, EVI2B, FCRL5, FGL2, FLI1, FMN1, FOS, FREM2, FYB1, GAPT, GAS6, GDA, GGT5, GGTA1, GIMAP4, GIMAP5, GIMAP6, GIMAP7, GMFG, GPR171, GPR183, GPR65, GPRIN3, GPT2, GZMB, HBD, HCST, HGF, HK2, HLA-DPB1, ICAM3, ICOS, IGF1R, IGF2BP3, IGK, IKZF1, IL2RA, IL2RG, IL7R, INPP5D, IRF8, ITGA4, ITGAL, ITK, ITM2A, JAML, JCHAIN, KDM3A, KDM5B, KLF6, KLF7, KLHL6, KLRB1, KLRC4, KLRK1, KRT80, LAIR1, LPXN, MAGI3, MAN1A1, MAP3K13, MARVELD2, MCUB, MEF2C, MFNG, MLPH, MPP1, MS4A1, MS4A6A, MT1E, MT2A, MYC, MYO1F, NCF4, NCKAP1L, NFATC2, NKG7, P2RX1, P2RY10, P2RY14, P4HA1, PDE4B, PIAS2, PIK3CG, PLAAT4, PLAG1, PLCB2, PLLP, PLS1, PLXNC1, PPL, PPM1L, PRDM1, PRF1, PRKAA2, PRKCB, PROM1, PTPN22, PTPRC, RAB25, RASA3, RASSF2, RAVER2, RGS13, RGS18, RHOH, RIPOR2, RNASE6, RNF125, RRAGD, SAMSN1, SELPLG, SEMA4B, SERPINE1, SGK1, SH2D1A, SH2D4A, SIX4, SLA, SLAMF6, SLAMF7, SLC14A1, SLC2A1, SLC31A2, SLC34A2, SLC44A3, SLC47A1, SLCO2B1, SLPI, SMAP2, SP140, ST14, ST3GAL5, STAT4, STK33, SYDE2, TBXAS1, THEMIS, TIGIT, TMEM176B, TMEM45B, TNFSF8, TNKS, TRAT1, TRIM2, TSC22D3, TXNIP, USP54, VCAM1, VEGFA, VLDLR, WFDC2, YEATS2, ZFP36, ZNF443, ZNF462

Column: 1479-5876-10-121-S2.xlsx-Sheet1-Gene_Symbol
Caption: numerous CNVs compare to HapMap and are more similar to the primary tumor (Figure **2**)  Additional file 2Table 2. Gene expression differences between primary and metastatic lesions in the early group (2 fold change and paired T-test p-value of less than 0.01)  Click here for file
Genes (1195): AASS, ABCA10, ABCA12, ABCA13, ABCA6, ABCA9, ABCB1, ABCB5, ABCC10, ABCC5, ABCC9, ABCF2, ABHD11, ABHD16A, ABI3BP, ABLIM3, ACAP1, ACKR1, ACOT11, ACP6, ACSF2, ACSL1, ACSL5, ACTL6A, ACTR5, ADAM11, ADAM19, ADAM2, ADAMTS10, ADAMTS17, ADAMTS19, ADAMTSL1, ADCY4, ADGRA2, ADGRD1, ADGRE3, ADGRL2, ADGRL4, AFF2, AGBL5, AGL, AGMO, AGTR1, AHR, AHRR, AK2, AKAP13, AKNA, ALAS2, ALDH1A3, ALK, ALOX12, ALPK1, AMBRA1, AMIGO1, AMMECR1, ANGPT1, ANGPTL1, ANK3, ANKEF1, ANKRD42, ANKRD6, ANLN, ANO4, ANO8, AOC3, AOX1, AP1G2, AP1M2, AP3S1, API5, AQP1, ARAP2, ARF5, ARHGAP32, ARHGEF39, ARHGEF5, ARHGEF6, ARID2, ARL15, ARMC2, ASPM, ASTN2, ATAD2, ATAD2B, ATG4D, ATG9A, ATOSB, ATP11C, ATP13A4, ATP2C1, ATP6V0E2, ATP7A, ATP7B, ATPAF1, AUNIP, AURKA, AURKB, AVL9, B3GALNT1, B3GALNT2, B3GAT2, BAG5, BAIAP2L1, BARX2, BATF, BBS1, BCAR1, BCAT2, BCL11A, BMAL1, BMAL2, BMERB1, BMP1, BMPR1B, BRAP, BRCA1, BRD8, BSPRY, BTBD8, BTC, BTG2, BUB1, C5orf34, CA8, CABIN1, CACNA1C, CACNA1H, CACNA2D2, CACNB1, CACNB4, CACYBP, CALCRL, CAPN1, CAPN13, CARD11, CARMIL1, CARS2, CASKIN1, CASP2, CASP4, CAV1, CBFA2T2, CCBE1, CCDC150, CCDC18, CCDC34, CCDC69, CCL19, CCND2, CCNF, CCNH, CCR4, CD28, CD3D, CD5, CD79A, CD9, CD96, CDC20, CDC25A, CDC25C, CDC6, CDC7, CDCA2, CDCA3, CDCA5, CDCA8, CDH1, CDH24, CDH5, CDK16, CDK5RAP2, CDKL1, CDT1, CELF2, CELSR2, CENPA, CENPF, CENPH, CENPI, CENPL, CEP250, CEP295, CEP41, CEP72, CEP85, CERS4, CFAP221, CFHR3, CGN, CHAF1A, CHD1, CHD6, CHEK1, CHI3L2, CHIC1, CHM, CHMP7, CHN1, CHRDL1, CIT, CKAP5, CLCN2, CLEC12A, CLEC1A, CLEC7A, CLGN, CLIC2, CLSPN, CLYBL, CNNM4, CNOT6, CNPY3, CNTN5, COL15A1, COL17A1, COL20A1, COL4A3, COL4A5, COL5A3, COL7A1, COMMD2, COPB2, CORO2A, COX4I1, COX5B, CPEB2, CPNE5, CPNE8, CPSF7, CR1, CRAT, CREB3L1, CREB3L3, CREM, CRISPLD2, CROCC, CRTC2, CSE1L, CSF2RA, CSPG5, CSTF1, CTBP2, CTLA4, CTSG, CTSW, CXCR6, CYB5R4, CYP7B1, CYRIB, DAAM1, DARS2, DBR1, DBT, DCAF11, DCLRE1B, DCUN1D3, DDX20, DDX3X, DEPDC1, DEPDC5, DERL3, DHRS13, DHRS9, DHTKD1, DHX35, DHX38, DHX57, DIAPH2, DIAPH3, DIP2A, DLEC1, DLG1, DLG2, DLG3, DLG5, DLGAP4, DLGAP5, DMAP1, DMD, DNA2, DNAAF5, DNAH14, DNAH17, DNAH5, DNAH6, DNAH7, DNAI4, DNAJA3, DNAJC6, DOCK10, DOCK3, DOCK4, DOCK5, DOCK6, DOK5, DPYD, DRC9, DROSHA, DSP, DST, DTL, DUSP2, DUSP5, E2F7, EBF1, EBF2, EBF3, EBP, ECSIT, ECT2, EDNRB, EFCAB7, EHBP1, EHD2, EHD4, EIF2B5, EIF4EBP1, ELK3, ELL2, EMCN, EMD, EMP3, ENAH, ENO2, ENTPD1, ENTREP3, EPAS1, EPB41L1, EPB41L4B, EPHA3, EPHA4, EPHB4, EPS8L2, ERBB3, ERG, ERLIN2, ERN1, ESCO2, ESPL1, EXO1, EXOC4, EYA2, EZH2, F2RL2, FAAH, FAAH2, FAM110A, FAM13C, FAM161A, FAM20B, FAM241A, FANCA, FANCB, FANCC, FANCD2, FANCE, FANCI, FANCL, FBLN2, FCAMR, FCRL5, FDPS, FERMT2, FGF10, FGF2, FGF7, FGF9, FGFR1, FGR, FHAD1, FIRRM, FKBP11, FLI1, FLNC, FLT3, FLVCR1, FMN1, FMNL1, FMO2, FNBP1L, FOXM1, FRAS1, FREM2, FRRS1L, FRY, FXYD5, FYB2, FYN, FYRD1, FZD4, FZD7, FZR1, GALNT2, GARIN5B, GAS2, GAS7, GATA6, GATD1, GBP2, GCDH, GCNT2, GCOM1, GEM, GFM1, GFPT1, GFPT2, GGT5, GGT7, GIMAP6, GINS1, GINS4, GIPC1, GIPC2, GK, GLB1L2, GLCE, GMIP, GMNN, GMPS, GNG11, GNG2, GOLGA8A, GPATCH1, GPATCH2, GPI, GPR155, GPR171, GPRC5C, GPSM2, GPT2, GREB1, GREM1, GRHL2, GRK5, GRTP1, GSS, GSTM3, GSTM4, GTF3C2, GUCY1B1, H1-0, H2AC13, H2AC16, H2AC4, H2BC11, H2BC17, H2BC26, H2BC9, H3C10, H4C11, H4C14, HAS2, HAUS4, HDAC6, HELQ, HGF, HHAT, HILPDA, HINFP, HIP1R, HJURP, HLA-DQB1, HLTF, HOMER2, HOOK1, HOXD4, HPGD, HPS4, HROB, HSPE1, HYCC1, HYDIN, IARS2, IBTK, ICAM2, IFI16, IFNGR1, IFT140, IFT172, IFT80, IGF1R, IGF2BP3, IGHMBP2, IGK, IGLL1, IKZF2, IL18RAP, IL1R1, IL1RAPL1, IL2RA, IL33R, IL6, IL7, IL7R, ILDR1, IMMT, IMPA2, INPP4B, INPP5J, IPO13, IQGAP3, IRAG1, IRAG2, IRAK3, IRF1, ITGA4, ITGA5, ITGA7, ITGAE, ITGAM, ITGAX, ITGB1, ITGB4, ITGB8, ITIH4, ITK, ITM2A, ITM2B, ITPRID2, JADE3, JAM2, JAM3, JCAD, JMJD1C, JMJD7-PLA2G4B, KATNIP, KAZALD1, KCNT2, KCTD1, KCTD3, KHDC4, KIAA0753, KIAA1549, KIF14, KIF15, KIF1B, KIF1C, KIF20A, KIF22, KIF23, KIF27, KIF2C, KIF4A, KIFC1, KLC4, KLF8, KLHDC10, KLHL6, KLRD1, KMO, KNL1, KRT86, LAD1, LAMA1, LAMA3, LAMA5, LAMB1, LAMB3, LARS2, LCMT2, LDB2, LGALS3BP, LHFPL6, LILRA2, LILRB5, LMBR1, LMBRD2, LMOD1, LNX1, LONP1, LRIG1, LRP5, LRPPRC, LRRC32, LRRC42, LRRC8D, LRRK2, LRSAM1, LSAMP, LSM14B, LSR, LYPLA1, LZTR1, MACF1, MAD2L2, MAGI3, MAN2A1, MANEAL, MAP1B, MAP3K3, MAP3K7CL, MAP3K9, MAP4K1, MAP4K5, MAPK10, MARVELD3, MATR3, MAZ, MCCC1, MCEMP1, MCL1, MCM2, MCM4, MCM7, MCOLN2, MCOLN3, MCTP1, MCTP2, ME3, MECOM, MECR, MED12, MED24, MED9, MEDAG, MEGF6, MELK, METTL13, MFNG, MICAL1, MICALL2, MINDY1, MKI67, MKKS, MLKL, MLPH, MMP19, MMP2, MMP27, MMRN2, MNMIP1, MPRIP, MRC1, MRC2, MRPL15, MRPL19, MRPL2, MRPL37, MRPS18A, MS4A2, MSH6, MT1E, MTA1, MTCL2, MTIF2, MTMR6, MTOR, MUC1, MUTYH, MVK, MYBL2, MYBPC3, MYC, MYCBP2, MYH11, MYH14, MYH15, MYH8, MYLIP, MYO18A, MYO1F, MYO1G, MYO3A, MYO5A, MYO5B, MYO6, NAAA, NAT10, NAV3, NAXE, NCAM2, NCAN, NCAPD2, NCAPG, NCAPG2, NCF1, NCF2, NCOA2, NCOA6, NCR3LG1, NDC1, NDC80, NDUFB11, NDUFV1, NECAB1, NEGR1, NEK2, NELFCD, NETO2, NEXN, NFKB1, NFKBIZ, NFRKB, NFS1, NFX1, NHERF1, NICN1, NIF3L1, NLGN4Y, NLRP3, NME8, NOL3, NOS3, NPAS2, NQO1, NR4A3, NR6A1, NRAP, NRCAM, NSD3, NSUN7, NT5DC3, NTN1, NTNG2, NUCLEOLIN, NUDT14, NUP133, NUP155, NUP205, NUP98, NUSAP1, NVL, NXF1, OGDHL, OGFRL1, OLFM1, OPHN1, OPN3, OPRM1, ORC1, ORC6, OSBPL2, OSTM1, P2RY14, PACS2, PACSIN3, PADI4, PAFAH1B3, PAPPA, PAQR5, PARP1, PARS2, PARVB, PATJ, PBK, PCCB, PCIF1, PCNX2, PDE1B, PDE2A, PDE3B, PDE4B, PDE4D, PDE7B, PDGFRA, PDGFRB, PDHA1, PDPN, PDZD2, PEX19, PEX5, PFKFB2, PGAP1, PGAP2, PGAP3, PGBD2, PGGHG, PHF11, PHLDB2, PIAS2, PIGU, PIK3CB, PIK3R1, PIK3R4, PIK3R5, PKN2, PKP3, PLA1A, PLA2G4A, PLAT, PLCB1, PLCB4, PLEKHA7, PLEKHG3, PLEKHG5, PLEKHH1, PLEKHH2, PLK1, PLK3, PLPP1, PLPP2, PLVAP, PLXNA3, PLXNA4, PLXNC1, PNKP, PNRC1, POC1A, POGLUT2, POLA1, POLA2, POLE, POLE2, POLQ, POLR3C, POR, PPARG, PPBP, PPFIBP2, PPM1F, PPM1L, PPME1, PPP1R13B, PPP1R35, PPP1R9A, PPP2R3A, PPP2R5D, PPP3CC, PQBP1, PRDM11, PRELID2, PRF1, PRKCB, PRKDC, PROCR, PRPF6, PRSS37, PRXL2B, PSG3, PSMD4, PTCH1, PTGS2, PTK2B, PTPN3, PTPRB, PTPRC, PTPRF, PTPRU, PUS7, PYGB, QSER1, QSOX1, R3HDM1, RAB3D, RAB40C, RAB8B, RAD21, RAD54L, RANBP17, RAP1GAP, RAPGEF4, RAPH1, RASA3, RASEF, RASGEF1A, RASGRF2, RASGRP1, RASGRP3, RASSF2, RAVER2, RBBP5, RBBP8, RBL1, RBM28, RBM41, RBM6, RCAN2, RCC1L, RECK, RERE, RET, RFC2, RFC4, RFC5, RFTN1, RFWD3, RGL2, RGL3, RHOH, RHOU, RIC8B, RIMS1, RIPOR2, RMND5A, RNASEH2A, RNF125, RNF150, RNF31, RNF40, RNGTT, ROBO4, RPAP1, RPL37A, RPL39L, RREB1, RRM1, RRM2, RSRC1, RTEL1, RTKN, RTTN, RUBCNL, RUNX1, RYR1, RYR2, SAMD3, SAMD4A, SASS6, SAXO6, SBNO1, SCAPER, SCN4A, SCRG1, SCYL3, SDK1, SEC14L2, SEC14L4, SEC22A, SEL1L2, SELE, SELENOI, SELP, SEMA3A, SEMA4B, SEMA4C, SEMA4F, SEMA6B, SGK1, SGO1, SGO2, SGPP2, SH2D4A, SH3BP5L, SHC1, SHCBP1, SHE, SHPK, SHROOM3, SIGLEC1, SIRPB1, SIRPB2, SIX4, SKA1, SKIC2, SKP2, SLA, SLAMF8, SLC12A5, SLC12A8, SLC22A17, SLC25A10, SLC25A16, SLC25A23, SLC29A2, SLC34A2, SLC35D2, SLC35D4, SLC36A4, SLC38A5, SLC44A3, SLC44A4, SLC45A4, SLC4A11, SLC4A3, SLC4A7, SLC7A2, SLX4, SMC2, SMC4, SMG5, SMG7, SNAPC4, SNAPIN, SNCA, SNRPA, SNTB2, SNX21, SOAT1, SOCS6, SON, SORBS1, SORBS3, SORD, SORT1, SOX13, SOX6, SP100, SPAG5, SPARCL1, SPAST, SPC25, SPDL1, SPICE1, SPIN4, SPINT1, SPOCK2, SPTBN1, SPTBN2, SREBF2, SRGAP3, SSX2IP, ST14, STAMBP, STAT4, STAU2, STEAP4, STIL, STK10, STRA6, STRIP1, STX11, STX17, STX6, STXBP5, STXBP6, STYXL1, SUPT3H, SVEP1, SYCP2, SYNE1, SYNE2, SYNE3, SYT17, TACC1, TACC3, TAF4, TANK, TARBP1, TARBP2, TARS2, TBC1D19, TBC1D32, TBC1D7, TBC1D9, TBCD, TBCE, TBL1X, TC2N, TDRD12, TDRD5, TECPR1, TECPR2, TEK, TELO2, TESPA1, TFAP2C, THBS1, THBS2, THEMIS, THOP1, THY1, TICRR, TIE1, TIMELESS, TJP3, TLE6, TLL1, TLR4, TM6SF1, TMC8, TMCO4, TMEM131L, TMEM139, TMEM154, TMEM161A, TMEM204, TMEM209, TMEM255A, TMEM260, TMEM54, TMEM63A, TMEM64, TMEM8B, TMPRSS2, TNFAIP6, TNFRSF1B, TNIK, TNKS, TNPO2, TNPO3, TNS1, TNS2, TNXB, TONSL, TOP1MT, TOP2A, TPCN1, TPI1, TPR, TPSB2, TPX2, TRIL, TRIM24, TRIM41, TRMT44, TROAP, TRPC4, TRPV2, TRRAP, TSPAN17, TSPAN32, TTF2, TTLL3, TTLL4, TTN, TTPAL, TUBB6, TUFT1, TXLNB, TXNDC16, TXNRD3, TYK2, TYMS, UBAP2L, UBR7, UHRF1, UIMC1, ULK1, UQCRC1, USP21, USP24, USP28, USP30, USP34, USP37, USP54, UTP25, UTRN, UTY, VANGL1, VANGL2, VARS2, VAV3, VEGFA, VEGFC, VNN1, VPS13A, VRK1, VWA5A, VWA8, WAS, WDFY4, WDHD1, WDR54, WDR62, WDR90, WDR91, WFDC2, WNK3, WWC1, XAB2, XPO5, XPR1, XRCC2, XRCC3, XYLT1, YPEL1, ZAP70, ZBTB41, ZBTB8A, ZC3H4, ZC3H7B, ZC3HC1, ZCCHC14, ZFHX3, ZFP36, ZFP69B, ZFYVE19, ZFYVE9, ZMYM3, ZMYM4, ZMYND8, ZNF212, ZNF236, ZNF273, ZNF354C, ZNF367, ZNF385D, ZNF395, ZNF418, ZNF462, ZNF467, ZNF552, ZNF563, ZNF672, ZNF684, ZNF687, ZNF692, ZNF704, ZNF823, ZNHIT6, ZNRF1, ZNRF3

Column: 1479-5876-10-121-S3.xlsx-periPriMidMetas_pval0_01FC2_txt-Gene_Symbol
Caption: number of genes were greatly reduced with only 89 probe-sets differentially expressed (Additional file **3**)  Additional file 3Table 3. Gene expression differences between primary and metastatic lesions in the mid group (2 fold change and paired T-test p-value of less than 0.01)  Click here for file
Genes (73): ANXA8, ASAH2, ATL3, BOC, C1orf210, C6orf15, CAMK2N1, CDK7, CFAP44, DDIT4L, DNAH5, ETV7, EYA4, FLG, FOXR1, FRMD5, GBP4, GCNT3, GSTT1, HCAR2, HOXB5, IDO1, IFT57, IGFBP5, KIF23, KIFC1, KRT6A, LRRTM1, MACROH2A2, MRTFB, MTM1, MYO5A, NAP1L2, NHERF1, NUB1, PHF7, PLAAT2, PMAIP1, POF1B, PRAME, PRC1, PROM1, PTPRM, RASA4, SERPINB2, SERPINB3, SERPINB4, SHLD1, SIX4, SLC18B1, SLC25A37, SLC27A3, SLC33A2, SNCAIP, SPICE1, SPTSSB, SREK1, SRPK1, SUCLG2, SULT4A1, TBX18, TGM1, TRMT6, TYMS, UBTD2, USP44, VILL, ZMAT3, ZNF10, ZNF43, ZNF501, ZNF560, ZNF860
